Paper: PMC12436404
Source: Rummagene, which extracts columns of genes from supplementary tables. Genes are given as human symbols even where the study used another organism, and not in the table's order.

Column: DataSheet1.pdf-1-Unnamed_1
Genes (8): ARG1, CPS1, ALB, HNF4A, CYP2C8, NR1I2, HNF1A, GLUL
